Gene lists read by software from the paper's tables and supplementary files (Rummagene). Names were converted to human gene symbols, whatever the organism studied; row order is not kept.

Genes (8): HES2, HNF4A, JAZF1, MTOR, POU2F2, SRF, TBX1, TFAP2A
Column: 12035_2025_5217_MOESM2_ESM.pdf-0-Transcription_factor

Paper: PMC12511267
